Paper: PMC13487538
Gene lists read by software from the paper's tables and supplementary files (Rummagene). Names were converted to human gene symbols, whatever the organism studied; row order is not kept.

Column: SC-OLF-D6SC04923K-s001.pdf-4-Ref; SC-017-D6SC04923K-s001.pdf-4-Ref
Genes (15): RPS21 RPS17 RPS24 RPS13 RPS20 RPS26 RPS28 RPS23 RPS29 RPS25 RPS16 RPS19 RPS18 RPS15 RPS27
